Source: Rummagene, which extracts columns of genes from supplementary tables. Genes are given as human symbols even where the study used another organism, and not in the table's order.

Genes (8): APC, ATM, CHEK2, MITF, MSH2, MUTYH, RAD51D, SDHA
Column: v1.xml-TABLE_2-Gene

Genes (6): ATM, CDKN2A, MLH1, MSH6, NF2, PMS2
Column: v1.xml-TABLE_2-Gene_1

Paper: PMC13366501
